Gene lists read by software from the paper's tables and supplementary files (Rummagene). Names were converted to human gene symbols, whatever the organism studied; row order is not kept.

Genes (20): APOC1 BBC3 CALB1 CRHBP DDB2 DDN EGF GGACT GP2 GPRIN1 HAMP HK2 LRRC20 PTGER1 SLC26A4 SLC60A1 TMSB10 TNFSF9 TREM2 UMOD
Column: mmr-19-06-4685.nxml--A_Upregulated
Caption: 1. The top 10 upregulated and downregulated DEmRNAs, DElncRNAs and DEmiRNAs are listed in **Table I**  Top 10 upregulated and downregulated DEmRNAs, DElncRNAs and DEmiRNAsDEmRNANameDDB2BBC3HK2LRRC20GPRIN1TMSB10TNFSF9HAMPAPOC1TREM2B, DownregulatedMFSD4AUMODCALB1EGFGP2GGACTDDNCRHBPPTGER1SLC26A4

Paper: PMC6522832
